Source: Rummagene, which extracts columns of genes from supplementary tables. Genes are given as human symbols even where the study used another organism, and not in the table's order.

Genes (12): MAGI3, APOE, IP6K1, SEMA6D, LPA, KCNK3, HLA-DQA1, HP, EPHX2, LPL, HTT, LDLR
Column: v1.xml-Table_1-Mapped_genes

Paper: PMC9934000
